Paper: PMC8876093
Gene lists read by software from the paper's tables and supplementary files (Rummagene). Names were converted to human gene symbols, whatever the organism studied; row order is not kept.

Column: pharmaceutics-14-00300.nxml--Formulation; pharmaceutics-14-00300.nxml--Unnamed_0
Caption: general, for most of the tested conditions, powders with good aerosol performance were obtained (**Table 4**)  Aerodynamic size distribution (MMAD, GSD, FPF, and EF), crystallinity index (CI), and volumetric particle size distribution (D10, D50, D90, SPAN) of spray-dried FAV-THP formulations under different processing parameters. N = 3 with standard deviations shown in bracketsF1F2F3F4F5F6F7F8CP1CP2CP3
Genes (6): ATP5PF, F2, F3, F5, F7, F8
